Gene lists read by software from the paper's tables and supplementary files (Rummagene). Names were converted to human gene symbols, whatever the organism studied; row order is not kept.

Genes (24): ACP3, ASS1, ATP5PO, CGB2, CSNK2A2, CXCL5, FOXO1, HBA2, HBG2, HSPA5, LPIN1, MAOA, MAP3K5, MAPK8, PIK3R2, PRKAA1, PTEN, RPS6KB1, SERPINB2, SLC2A1, TGFA, TUBB1, VDR, ZBTB16
Column: etm-17-05-3391.nxml--Co-expression_gene
Caption: lower than 30. The parameter information of the 24 co-expression genes is listed in **Table II**  Co-expression genes associated with the top 50 metabolites of atherosclerosis in the multi-omics composite networkMAPK8PTENFOXO1SLC2A1TGFAVDRHSPA5CGB2RPS6KB1MAP3K5HBG2ATP5OACPPZBTB16PIK3R2SERPINB2PRKAA1LPIN1TUBB1CXCL5HBA2ASS1MAOACSNK2A2

Paper: PMC6447794
